Source: Rummagene, which extracts columns of genes from supplementary tables. Genes are given as human symbols even where the study used another organism, and not in the table's order.

Genes (769): AAK1, AATF, ABCF1, ABI1, ACACA, ACBD5, ACIN1, ACKR3, ACLY, ADAR, ADD1, ADGRB3, ADNP, AFDN, AFF4, AGFG1, AHNAK, AHSG, AIF1L, AKAP1, AKAP11, AKAP17A, AKT1, AKT1S1, ALG3, AMPD2, ANKS1A, ANLN, ANP32B, AP5Z1, API5, APIP, ARFGEF2, ARHGAP12, ARHGEF16, ARHGEF7, ARID1A, ARID4A, ARID4B, ARMC10, ARMCX3, ASXL2, ATAD2, ATF2, ATP2B1, ATRX, ATXN2L, BACC1, BAG3, BAIAP2, BANP, BAZ1B, BBX, BCAS3, BCLAF1, BPTF, BRD2, BRD3, BRD4, BRD8, BRPF1, BYSL, BZW1, C11orf58, C12orf43, C1orf226, C9orf78, CAD, CAMSAP2, CAP1, CARMIL1, CASC3, CAST, CBX1, CBX4, CBX8, CCAR2, CCDC12, CCDC6, CCDC86, CCNH, CCNK, CDC37, CDCA2, CDCA8, CDK11A, CDK11B, CDK12, CDK13, CDK3, CDYL, CEBPZ, CELF1, CEP170, CEP72, CGN, CHAMP1, CHCHD3, CHD4, CHD8, CHTF18, CIAPIN1, CIC, CLASP1, CLASP2, CLASRP, CLCN7, CLDN23, CLNS1A, CMTR1, CNOT12, COASY, COIL, COPB2, CPD, CSTF2, CSTF3, CTBP2, CTCF, CTNNB1, CTNND1, CTPS1, CTR9, CTTN, CUX1, CWC15, CYB5B, DCP1A, DDB2, DDX20, DDX21, DDX24, DDX42, DDX46, DDX51, DDX54, DDX55, DENND4C, DEPTOR, DHCR7, DIDO1, DIP2B, DKC1, DLG5, DMAP1, DNAJA1, DNAJC1, DNAJC5, DNM1L, DNTTIP2, DOCK7, DPYSL2, DSN1, DSP, DUS2, DYNC1I2, EAPP, EBAG9, EDC4, EEF1B2, EEF1D, EFTUD2, EHBP1L1, EHMT2, EIF2A, EIF2B5, EIF2S2, EIF3B, EIF3G, EIF4B, EIF4EBP1, EIF4ENIF1, EIF4G1, EIF4G2, EIF5B, ELF4, EML3, EP400, EPB41L1, EPN1, EPN3, EPRS1, EPS15, EPS15L1, ERBB3, ERC2, ESF1, ESRP2, ESYT1, ESYT2, EVL, EXOC1, EXOSC7, F11R, FAM234B, FAM76B, FASN, FKBP15, FLNA, FNBP4, FOXA1, FTH1, FYTTD1, G3BP1, G3BP2, GAPDH, GATA3, GATAD2A, GDI2, GFPT1, GIGYF2, GIMAP5, GIT1, GLIPR1L2, GOLGA4, GORASP1, GORASP2, GPALPP1, GPN1, GPRC5A, GPSM2, GRAMD4, GTF2I, GTF2IRD1, GTF3C1, GTF3C2, GTF3C3, GTF3C4, GTPBP1, H1-10, H1-2, HABP4, HACD3, HCFC1, HDAC1, HDAC2, HDGF, HID1, HMGA1, HMGCS1, HNRNPA1, HNRNPC, HNRNPD, HNRNPK, HNRNPU, HNRNPUL1, HNRNPUL2, HP1BP3, HSF1, HSP90AB1, HSPB1, HSPD1, HTT, HUWE1, IFITM10, IGF2R, IK, ILF3, INF2, INTS12, IRF2BP1, IRF2BPL, ITPR3, ITPRID2, ITSN2, IVNS1ABP, IWS1, JPT1, JUN, JUND, KAT7, KDM1A, KGD4, KHDRBS1, KIAA1143, KIAA1191, KIF21A, KIF22, KIF23, KIF4A, KLC1, KLC2, KLF3, KRI1, KTN1, KYAT3, LAD1, LAMTOR1, LARP1, LARP4B, LARP7, LEMD2, LEMD3, LEO1, LIG1, LIG3, LIMA1, LIN52, LLGL2, LMNA, LMNB2, LRBA, LRIF1, LRRFIP2, LRWD1, LSM14A, LUZP1, MACROH2A1, MADD, MAP1B, MAP2K2, MAP3K7, MAP4, MAPRE3, MAPT, MARCKSL1, MARF1, MARVELD2, MATR3, MAVS, MBOAT7, MCM2, MCM3, MCM4, MCRS1, MDC1, MEA1, MECP2, MED1, MED15, MEPCE, MFAP1, MIA2, MIA3, MIDEAS, MKI67, MLLT1, MORC2, MPHOSPH10, MPHOSPH8, MPRIP, MRE11, MREG, MRGBP, MRTFB, MSL2, MTBP, MTCL2, MTDH, MTFR1L, MYBBP1A, MYH10, MYH9, MYL9, MYO18A, MYO9B, NAB2, NANS, NAP1L4, NBN, NCAM2, NCAPG, NCAPH, NCBP3, NCKIPSD, NCOA3, NCOR1, NCOR2, NECAB1, NEDD4L, NELFB, NELFE, NEMF, NFATC2IP, NFKB1, NFRKB, NHERF1, NIBAN2, NIFK, NIPBL, NKAP, NKX1-2, NME1, NOC2L, NOL9, NOLC1, NOP14, NOP56, NOP58, NPM1, NPM3, NRIP1, NSFL1C, NT5C2, NUCKS1, NUCLEOLIN, NUF2, NUFIP2, NUMA1, NUMB, NUMBL, NUP107, NUP153, NUP160, NUP210, NUP214, NUP88, OGA, OGFOD2, OSBP, OSBPL11, OTUD4, OTUD7B, OXSR1, PABPN1, PACSIN3, PAK4, PALM3, PAPOLA, PARD6B, PARN, PARP1, PATJ, PAXBP1, PCBP2, PCF11, PCGF6, PCNP, PCYT1A, PDAP1, PDCD4, PDCD5, PDCL3, PDIA6, PDPK1, PDS5A, PDS5B, PEBP1, PELP1, PFKFB2, PFKP, PGK1, PGRMC1, PGRMC2, PHACTR4, PHB2, PHC3, PHF14, PHF2, PHF8, PHIP, PHLPP2, PI4KB, PKP3, PKP4, PLEKHA5, PLEKHA6, PLEKHA7, PLXDC2, PNISR, PNN, POGZ, POLD3, POLDIP3, POLR1F, POP1, PPHLN1, PPIG, PPP1R10, PPP1R12A, PPP1R9B, PPP4R3A, PPP6R3, PRCC, PRKAB1, PRKACA, PRKAR1A, PRKAR2A, PRKCD, PRKCE, PRKCI, PRKDC, PRP4K, PRPF31, PRPF38A, PRPF38B, PRPF6, PRPSAP1, PRR12, PRRC2C, PSIP1, PSMA3, PSMA5, PSMD2, PTGES3, PUM1, PUM2, PXN, PYGO2, RAB11FIP1, RAB11FIP2, RABEP1, RAD50, RAI1, RALBP1, RANBP2, RANGAP1, RAP1GAP, RAPGEF6, RAPH1, RAVER1, RB1CC1, RBBP6, RBBP8NL, RBM12B, RBM15B, RBM25, RBM33, RBM39, RBM4, RBM6, RBMXL2, RCC1, RCC2, REEP3, REEP4, REPS1, RETREG2, RFC1, RFX2, RIF1, RNF113A, RNF169, RNF20, RPL12, RPL14, RPL31, RPL34, RPL4, RPLP0, RPLP1, RPLP2, RPRD1B, RPRD2, RPS17, RPS3, RPS6KA6, RPS6KB1, RPS7, RRBP1, RRM2, RRP1B, RRP7A, RRP8, RSF1, RSL1D1, RTN4, RXFP2, S100A11, SACK1B, SACK1H, SAFB, SAFB2, SAP30, SAP30BP, SCAF1, SCRIB, SEC31A, SENP3, SEPTIN9, SETD1B, SF1, SF3B1, SF3B2, SFSWAP, SGO1, SGPL1, SHANK2, SIN3A, SIPA1L1, SKIC2, SLC1A5, SLC24A3, SLC35H1, SLC38A1, SLC38A2, SLC4A1AP, SLC4A7, SLC7A2, SLC9A1, SLIRP, SLK, SLTM, SMARCA5, SMARCAD1, SMARCC1, SMARCC2, SMC5, SNRPA1, SNRPD2, SNW1, SNX1, SON, SOX13, SPAG9, SPECC1, SPG11, SPTAN1, SPTBN1, SQSTM1, SRPK2, SRRM1, SRRM2, SRRT, SRSF10, SRSF11, SRSF6, SSB, SSR1, SSRP1, STARD10, STAT3, STIM1, STIM2, STK11IP, STK24, STK39, STMN1, STRN, STRN3, STRN4, STUB1, SURF6, SUV39H1, SVIL, SYAP1, SYNE2, SYNPO2, SYNRG, SYTL2, SYTL4, SYTL5, SZRD1, TAF1, TAF12, TAF3, TASOR, TASOR2, TBC1D10A, TBC1D10B, TBC1D30, TBCK, TBX2, TC2N, TCEAL6, TCF12, TCOF1, TERF2IP, TEX2, TFAP4, TFIP11, TFPT, TGS1, THOC2, THOC5, THRAP3, THUMPD1, TICRR, TJAP1, TJP1, TJP3, TK1, TLK2, TMCC1, TMCO1, TMEM181, TMEM87A, TMF1, TMPO, TMX1, TOB1, TOM1L2, TOMM70, TOP2A, TOP2B, TOR1AIP1, TP53, TP53BP1, TP53I11, TPD52L1, TPD52L2, TPRN, TPX2, TRAM1, TRIM24, TRIM28, TRIM33, TRIP11, TRIR, TRPS1, TSC2, TSLIG2, TSSC4, TTLL3, TUBA1C, TUBA4A, TUSC2, U2AF2, UBAP2L, UBE2O, UFL1, UIMC1, ULK1, UNG, USP32, USP8, UTP18, UTP3, VAPB, VCL, VCP, VDAC1, VIRMA, WAC, WAPL, WASHC2C, WDHD1, WDR3, WDR43, WDR44, WDR70, WDR75, WDR77, WNK1, WTAP, XPC, XRN2, YAP1, YBX1, YJU2, YTHDC1, ZBTB21, ZBTB7A, ZC3H13, ZC3H14, ZC3H4, ZC3HAV1, ZC3HC1, ZCRB1, ZDHHC5, ZMYM2, ZMYM3, ZMYM4, ZMYND8, ZNF148, ZNF185, ZNF217, ZNF316, ZNF318, ZNF512B, ZNF580, ZNF609, ZNF638, ZNF639, ZNF652, ZNF654, ZNF687, ZNF800, ZNF830
Column: pr500714a_si_002.xlsx-SI_Table1-Unnamed_8
Caption: pr500714a_si_002.xlsx

Genes (18): AATF, AFF4, AHSG, AKT1S1, CDK12, EFTUD2, ERC2, FOXA1, ITPR3, NCAPH, NKX1-2, PHF14, PLXDC2, RFX2, TLK2, TMPO, TP53, ZC3HAV1
Column: pr500714a.nxml--gene_symbol
Caption: showing the strongest regulation by resveratrol (sites induced or reduced greater than 2.8-fold (Table **1**)  Phosphopeptides showing Log2 SILAC H/L ratio greater than or equal to ±1.5 (∼2.8 fold higher or lower following resveratrol treatement)aAATFAFF4AHSGAKT1S1(PRAS40)CRKRS(CDK12)EFTUD2ERC2FOXA1ITPR3NCAPHNKX1-2PHF14PLXDC2RFX2TLK2TMPOTP53ZC3HAV1

Genes (751): AAAS, ABCA2, ABI2, ABRAXAS1, ACBD5, ACIN1, ADGRL1, ADNP, AFAP1, AFDN, AGFG1, AHDC1, AHNAK, AKT1S1, AKT2, ALKBH5, ALS2, AMIGO1, ANK3, ANKIB1, ANKLE2, ANKZF1, ANLN, AP1M2, AP5Z1, ARAF, ARAP1, ARFGAP1, ARFGEF3, ARHGAP17, ARHGAP35, ARHGEF11, ARHGEF16, ARHGEF26, ARHGEF5, ARMC1, ARVCF, ASF1B, ASMTL, ATF2, ATF7, ATG4B, ATP2A2, ATP2B1, ATP2B2, ATRX, ATXN1, ATXN2, ATXN2L, BAG3, BAG4, BAG6, BAZ1B, BAZ2A, BAZ2B, BCAR1, BCKDK, BCL2L11, BCL2L12, BCL7C, BCL9L, BCLAF1, BOD1L1, BOK, BORCS6, BRAF, BRD1, BRWD1, BUD13, BZW1, C11orf58, C14orf93, C1orf21, C1orf226, C6orf141, CAMSAP1, CAMSAP3, CARHSP1, CASZ1, CBARP, CBX4, CBX8, CCAR2, CCDC137, CCDC25, CCDC6, CCDC86, CCDC9, CCM2, CCNH, CCNY, CCNYL1, CD2BP2, CDC23, CDC42EP4, CDK12, CDK13, CDK3, CDK5RAP2, CDK7, CDKN1B, CEBPZ, CENPA, CENPC, CEP170B, CGN, CHAF1B, CHD7, CHLSN, CHMP2B, CHTF18, CIC, CLASP1, CLASP2, CLDN12, CLK3, CLMB, CLN3, CNOT12, CNOT2, COIL, COPA, CPSF6, CPSF7, CRACDL, CRAMP1, CRTC2, CSNK1D, CSRP1, CTNNA1, CTNNB1, CTNND1, CTPS2, CTU2, CUX1, CYB561, DAXX, DBN1, DCAF1, DCLK1, DCP1A, DDA1, DDX41, DDX54, DDX55, DENND4A, DHX16, DIDO1, DLG1, DLG5, DMAP1, DNAH5, DNAJB6, DNM2, DNTTIP2, DOCK6, DOCK7, DPF2, DSP, DSTYK, DUSP6, DYNC1LI1, DYNC1LI2, DYRK1B, ECE1, EDC4, EEF1D, EHBP1L1, EIF1AD, EIF3B, EIF3F, EIF4B, EIF4EBP1, EIF4ENIF1, EIF4G1, EIF6, ELF4, EMD, EMSY, EP400, EPC2, EPN1, EPN2, EPPK1, EPS15L1, EPS8, EPS8L1, ERBB2, ERCC5, ESYT2, ETV6, FAAP100, FAM117B, FAM174C, FAM53C, FARP1, FASN, FBRS, FBRSL1, FBXO42, FCHO2, FIP1L1, FLNA, FNBP4, FOSL2, FOXA1, FOXK1, FRMD6, FUBP1, FUBP3, FUNDC1, FXR2, FXYD3, G3BP1, GAPVD1, GATAD2A, GATAD2B, GBF1, GCDH, GIT1, GMIP, GMPR2, GNL1, GOLGA2, GOLGA4, GPSM2, GRAMD2B, GRIPAP1, GSE1, GSK3B, GTF3C2, H2BC21, HACD3, HCFC1, HDAC1, HDAC2, HERC1, HIPK2, HIRIP3, HIVEP1, HNRNPA1, HNRNPA2B1, HNRNPA3, HNRNPC, HNRNPD, HNRNPF, HNRNPH1, HNRNPH3, HNRNPK, HNRNPM, HNRNPU, HOMEZ, HSPB1, HTT, HUWE1, ICE1, IDH2, IGF2R, IGSF3, INCENP, INF2, INO80B, IQSEC1, IRF2BP1, IRF2BP2, IRF2BPL, IRS1, ISCU, ITGB4, ITPR1, ITPR3, ITPRID2, JUN, JUNB, KANK2, KAT7, KDM1A, KDM1B, KDM2A, KDM2B, KHDRBS1, KHSRP, KIAA1217, KIF23, KIF4B, KLC1, KLC2, KLC3, KLC4, KLF16, KLF3, KLF4, KLHDC4, KMT2A, KRI1, KRIT1, KYAT3, LAMA3, LARP1, LARP4, LARP7, LEMD3, LEO1, LIN37, LIN9, LMNA, LMNB1, LMNB2, LRATD2, LRCH1, LRRFIP1, LRRFIP2, LSG1, LSR, LUC7L2, LYSMD3, LZTS2, MACO1, MAP1S, MAP2K2, MAP3K11, MAP3K2, MAP3K20, MAP3K7, MAP3K8, MAP4K4, MAPK3, MAPT, MARK2, MARK3, MARVELD2, MARVELD3, MATR3, MAVS, MBD1, MBD2, MCL1, MCM2, MDC1, MECP2, MED13L, MED19, MED8, MEPCE, MFAP1, MFF, MGMT, MIA2, MICALL2, MIDEAS, MIGA2, MINK1, MISP, MKI67, MLPH, MORC2, MOV10, MPST, MRE11, MREG, MRPS16, MSH6, MTCL2, MTM1, MTMR1, MTMR14, MTMR3, MTMR4, MTSS2, MTX3, MYEF2, MYH14, MYO18A, NAGK, NAP1L1, NCBP3, NCOA3, NCOA5, NCOR1, NCOR2, NDRG2, NDRG3, NELFE, NFIB, NFIC, NHERF1, NHSL3, NIBAN2, NIPBL, NKTR, NMD3, NOC2L, NONO, NOS1AP, NOTCH2, NPDC1, NSMCE4A, NSUN2, NT5C, NUCKS1, NUCLEOLIN, NUFIP2, NUMA1, NUP153, NUP98, OCIAD1, OGFOD2, OSBPL11, OSTF1, PABIR1, PABIR2, PACS2, PACSIN3, PAGR1, PAK4, PALM3, PARD3, PATL1, PBRM1, PCBP1, PCDH1, PCDH7, PCM1, PCNX3, PCYT1A, PDCD4, PDCD5, PDCL, PDHA2, PDS5B, PELP1, PFDN4, PFKFB2, PGAM1, PGR, PGRMC1, PHACTR4, PHC3, PHF10, PHF12, PHF2, PHF23, PHIP, PHRF1, PI4KB, PIEZO1, PKD2, PKM, PKN1, PKN2, PKP3, PKP4, PLCD3, PLEC, PLEKHA7, PLEKHF2, PLEKHG3, PLEKHM2, PML, POGZ, POLDIP2, POLR1D, POLR1G, POLR2A, POP5, PPAN, PPHLN1, PPIL4, PPM1H, PPP1R2, PPP1R35, PPP1R3F, PPP4R2, PRC1, PRDM2, PREX1, PRKAA1, PRKAR2A, PRKAR2B, PRKCI, PRKD2, PROSER2, PRP4K, PRPSAP2, PRR11, PRR12, PRRC2A, PRRC2B, PRRT3, PTDSS2, PTPRK, PUM2, PURB, PUS1, PWP2, RABEP1, RABGEF1, RAD23A, RAD9A, RAF1, RALGAPA1, RALGPS2, RALY, RAVER1, RBBP6, RBBP8NL, RBM10, RBM15, RBM15B, RBM17, RBM34, RBM6, RBMX, RBMX2, REEP4, REPS2, RETREG3, REV3L, RFFL, RFX5, RIF1, RIN1, RING1, RMDN3, RNF139, RNF20, RNF34, ROBO1, RPL22L1, RPLP0, RPRD2, RPS27, RPS6KA4, RPS6KA6, RPS6KB1, RRP1B, RRP8, RSF1, RSRC2, RTN3, RTN4, RUNDC1, RXRA, S100A11, SACK1B, SACK1H, SAMD1, SAP30L, SCAF1, SCAF11, SCRIB, SDAD1, SDE2, SEC16A, SEC22B, SEC31A, SEMA4C, SENP3, SEPTIN7, SEPTIN9, SETD1B, SETD2, SETD5, SF3B1, SGPP1, SGTA, SH2D3A, SH3GL1, SHROOM2, SHROOM3, SIN3A, SIPA1L1, SKA3, SLC25A46, SLC30A5, SLC35F6, SLC35H1, SLC49A4, SLC4A10, SLC4A1AP, SLTM, SMARCA4, SMARCC2, SMC4, SMG6, SNAPC5, SND1, SNIP1, SNRNP70, SNTB2, SNW1, SNX16, SNX29, SORBS3, SORT1, SOS1, SPATA13, SPATA18, SPEN, SPICE1, SPINDOC, SPNS1, SPTAN1, SQSTM1, SRA1, SRCIN1, SRF, SRP72, SRRM1, SRRM2, SRSF11, SRSF2, SRSF4, SRSF7, SRSF9, SSH3, SSR3, SSRP1, SSX2IP, STAG2, STARD10, STAT1, STAT3, STC2, STK10, STK11IP, STMN1, STRN4, STX16, SUDS3, SUPT5H, SUPT6H, SUZ12, SVIL, SYTL4, TACC1, TAF2, TASOR2, TBC1D10B, TBC1D15, TBC1D17, TBC1D30, TBX2, TC2N, TCF20, TEX2, TFE3, TFPT, TFRC, THRAP3, TJP1, TJP2, TJP3, TLE3, TLK1, TMCC1, TMEM245, TMEM26, TMEM87A, TMPO, TNK1, TOM1, TOMM40, TOP2A, TOP2B, TOR1AIP1, TP53BP1, TPD52L1, TPRN, TRA2A, TRA2B, TRAFD1, TRAPPC10, TRIM24, TRIM28, TRIM33, TRIM37, TRIP12, TRIP6, TRMT2A, TRPS1, TTC7B, TTLL12, TTYH3, TWF2, UBE2J1, UBE2O, UBL7, UBR4, UBR5, UBXN7, UIMC1, UNC13D, UNC93B1, USP10, USP14, USP20, USP36, UTP14A, UTP3, VAMP4, VASP, VCL, VIRMA, VTI1B, WAC, WASHC2C, WBP11, WDR3, WDR55, WIPI2, WRAP53, WWC3, WWOX, WWP2, XPC, XPR1, XRN2, YAF2, YAP1, YRDC, YTHDC1, ZBTB7A, ZC2HC1A, ZC3H13, ZC3H18, ZC3H4, ZC3HAV1, ZDHHC5, ZFC3H1, ZFPM1, ZFX, ZFYVE19, ZMYM4, ZMYND8, ZNF148, ZNF217, ZNF219, ZNF280C, ZNF318, ZNF395, ZNF428, ZNF512B, ZNF592, ZNF593, ZNF609, ZNF641, ZNF652, ZNF687, ZNRF1, ZRANB2
Column: pr500714a_si_003.xlsx-SI_Table2-Unnamed_8
Caption: pr500714a_si_003.xlsx

Paper: PMC4258159
